Paper: PMC5497375
Source: Rummagene, which extracts columns of genes from supplementary tables. Genes are given as human symbols even where the study used another organism, and not in the table's order.

Column: 13287_2017_602_MOESM2_ESM.docx-0-Gene
Caption: iTaq™ Universal SYBR Green Supermix (Bio-Rad, Milan, Italy) containing the specific primers (Additional file **2**)  Primer sequences used for real-time PCR amplification. (DOCX 15 kb)
Genes (12): AKR1A1, ALDH1B1, ALG5, NANOG, NEDD1, PMS1, POU5F1, PRDX5, SCO2, SORD, SOX2, TNFSF9
